Paper: PMC6756178
Gene lists read by software from the paper's tables and supplementary files (Rummagene). Names were converted to human gene symbols, whatever the organism studied; row order is not kept.

Column: v1.xml-Table_2-Biomarker
Genes (14): IGF1, CNTN1, EFEMP1, SELP, C2, IGFBP1, KLKB1, AMBP, IL6ST, NCAM1, MMP8, NPPB, BCHE, IGFBP2
